Paper: PMC12289696
Source: Rummagene, which extracts columns of genes from supplementary tables. Genes are given as human symbols even where the study used another organism, and not in the table's order.

Column: fimmu-16-1603032.nxml-Table_1-Key_factors
Genes (6): ACLY CD36 CPT1A FASN PPARA SCD
